Paper: PMC8501721
Gene lists read by software from the paper's tables and supplementary files (Rummagene). Names were converted to human gene symbols, whatever the organism studied; row order is not kept.

Column: 12868_2021_662_MOESM1_ESM.xlsx-Geneset-Genes
Caption: A total of 94**1**  Additional file 1. Database of genes associated with ASD in this systematic review
Genes (136): AADAT, ABAT, ACE, ADA, ADRB2, AGAP1, AKR1B1, APC, ASMT, ASMTL, ATP2B4, AVPR1A, BCAP31, BDNF, CACNA1C, CACNA1G, CACNA1H, CADM1, CDH10, CDH8, CDH9, CHRNA7, CLSTN2, CNTN5, CNTN6, CNTNAP2, CRLF2, CSF2RA, CUL3, CX3CR1, CYP11A1, DAB1, DCC, DDC, DEAF1, DISC1, DLX1, DOCK4, DRD1, DRD2, DRD3, DUSP15, EGF, EGR2, EIF1AY, ELOVL2, EN2, EZH2, FEZF1, FGA, FOXP2, GABRA4, GABRA5, GABRB1, GABRB3, GABRG2, GABRG3, GLO1, GPX1, GRIK5, GRIN2A, GRIN2B, GRM7, HOMER1, HTR2A, HTR3A, IRS1, ITGA4, ITGB3, ITIH3, JAK2, JMJD1C, KCNB1, KCNJ10, LAMB1, LLGL1, LMX1B, MACROD2, MAOA, MAOB, MAPK7, MARK1, MBD5, MBD6, MECP2, MTHFR, MTR, NDUFA5, NELL2, NFKBIL1, NLGN4X, NLGN4Y, NOS2, NRCAM, NRXN1, NRXN2, ODAD4, OXTR, PITX1, PLA2G4C, PPIP5K2, PPP2R5D, PRKCB, PRKN, PTCHD1, PTGS2, PTS, REEP3, RELN, RORA, S100A9, SETDB1, SEZ6L, SHANK2, SHANK3, SLC18A1, SLC25A12, SLC25A6, SLC6A4, SLC6A8, SLTM, SNAP25, STK39, STX1A, TBL1Y, TDO2, TOP3B, TSC1, TSC2, UBE2H, UBE3A, VDR, VIPR2, WNT2, ZNF385B, ZNF804A
